Paper: PMC12528733
Source: Rummagene, which extracts columns of genes from supplementary tables. Genes are given as human symbols even where the study used another organism, and not in the table's order.

Column: 41598_2025_20091_MOESM1_ESM.docx-1-Abbreviation
Genes (9): SNAI1, SNAI2, NANOG, RPLP0, CD34, POU5F1, ACTA2, TWIST1, PECAM1
